Paper: PMC7239817
Source: Rummagene, which extracts columns of genes from supplementary tables. Genes are given as human symbols even where the study used another organism, and not in the table's order.

Column: 392_2019_Article_1554.nxml--Name
Caption: through a multivariate approach. The OPLS model differentiating patients from controls correctly classified 84% (R**2**)  Factors significantly different between patients and controlsEGFRNT pro-BNPPON3TLT-2TFPIGDF-15PAIU-PARMMP-3SELPFABP4CNTN1TR-APPDGF subunit-ASPON1DLK-1ITGB2PI3LDL-receptorGal-4ST2COL1A1CASP-3OPNBLM hydrolaseTFF3TRPLCCSTBIGFBP-7TNF-R1PECAM-1TNF-R2FASMPOPSP-DEp-CAMCCL24RARRES2
Genes (30): CASP3, CCL24, CNTN1, COL1A1, CSTB, DLK1, EGFR, FABP4, FAS, GDF15, HSPG2, IGFBP7, ITGB2, MMP3, MPO, PECAM1, PI3, PLAUR, PON3, RARRES2, SELP, SFTPD, SPON1, SPP1, TFF3, TFPI, TNFRSF1A, TNFRSF1B, TREML2, TRRAP
